Paper: PMC3129671
Source: Rummagene, which extracts columns of genes from supplementary tables. Genes are given as human symbols even where the study used another organism, and not in the table's order.

Column: gb-2011-12-3-r21-S2.XLS-Table_S6C_CHB-Genes
Caption: segment length threshold (MISLchr; see Materials and methods and Table S1 in Additional file **2**)  Additional file 2Supplementary Tables 1 to 8. Table S1: minimum inclusive segment lengths (bp) calculated for each chromosome for each population and across all populations. Table S2a-d: putative autozygous segment coordinates for YRI, CEU, CHB, and JPT, respectively. Segment coordinates and parameters are listed for segments with a segment length median MAD score greater than 10. Table S3a-d: tables of all detected outlier peaks and derived peak statistics for YRI, CEU, CHB, and JPT, respectively. Outlier peaks by peak height (extAUC) were determined separately for each population and chromosome and statistics extracted for different peak features. Table S4a-d: tables of all detected outlier peak regions and summary of underlying peak statistics for YRI, CEU, CHB, and JPT, respectively. Outlier peaks that were directly adjacent to each other and were not well separated (Valleys > 0.5 × Peak height) were merged to define peak regions, and statistics were summarized across the underlying peaks. Table S5a,b: peaks with high-ranking extAUC and high Fst/θ between CHB and JPT represent extended haplotypes with high frequency differences. Peaks were extracted that had both high-ranking extAUC values and extreme Fst/θ values (autosomes >0.0360 or chromosome X >0.0538) in both/between CHB and JPT. For each peak, approximate haplotype frequencies were estimated using the allele frequencies of the differentiated loci. Table S6a-d: candidate fixed areas: genomic areas of contiguous loci with evidence for fixation. RCL0 were selected using thresholds set as the first quartiles of RCL0 SNP counts and RCL0 centimorgan extent values across all populations. Selected RCL0 were then intersected with a dataset of genes and canonical coding regions as well as data from previous reports by Kimura et al. [27], Sabeti and colleagues [5,28], Tang et al. [29], and O'Reilly et al. [30]. Table S7a-c: outlier peak regions intersecting candidate fixed areas in CEU, CHB, or JPT. Outlier peak regions were intersected with the set of candidate fixed areas presented in Table S6a-d. These peak regions were then intersected with a dataset of genes and canonical coding regions as well as data from previous reports by Kimura et al. [27], Sabeti and colleagues [5,28], Tang et al. [29], and O'Reilly et al. [30]. Table S8: combined candidate fixed regions. Coordinates of candidate fixed peak regions from Table S7a-c that overlapped were merged into a set of combined candidate fixed regions. These regions were annotated with genes that directly intersected any candidate fixed areas as well as the number of overlapping detected regions in each of the previous reports by Kimura et al. [27], Sabeti and colleagues [5,28], Tang et al. [29], and O'Reilly et al. [30]  Click here for file
Genes (44): ABCC11, ACTR2, AFF2, ALMS1, APPBP2, AR, BABAM2, BBX, BMP15, BOD1L1, CELSR1, CHL1, CLEC6A, CNTNAP2, CTTNBP2, DGKI, DOK5, FABP5, GLI2, ID1, KCNJ16, KLHL13, L3MBTL4, MID1, MSGN1, OSTC, PAK3, PDHA1, PTPRK, QSER1, RTL9, RXFP1, SH3KBP1, SLC44A1, SPAG6, TBL1X, TPK1, TRMU, TRPC6, VCX3A, ZC4H2, ZNF287, ZNF695, ZNF704

Column: gb-2011-12-3-r21-S2.XLS-Table_6D_JPT-Genes
Genes (60): ABCC11, ACTRT1, APPBP2, AR, ARHGAP6, ASTN1, ATRN, BCL2L1, BMI1, CENPW, CFAP20DC, CHRDL1, CUX1, DOK5, DST, EDA, EPS15, EXOC6B, FABP5, FLNB, FMR1NB, GLI2, HEPH, HIPK2, IL1RAPL2, KLHL13, L3MBTL4, LDHB, MID1, NETO2, NEXMIF, NTNG1, OSTC, PABPC4L, PASD1, PAX2, PDHA1, PTPRK, QKI, RAD51AP1, RGS3, RPS6KA3, RTL4, RUNX1, RUNX1T1, SFMBT2, SH3KBP1, SPAG6, TBL1X, TMTC2, TPK1, TRPC5, UFM1, VCX3A, VPS37C, WFS1, ZC4H2, ZNF287, ZNF704, ZNF804A

Column: gb-2011-12-3-r21-S2.XLS-Table_S7B_CHB-RCL0_genes
Genes (14): ALMS1, APPBP2, BBX, BMP15, CNTNAP2, CTTNBP2, DOK5, ID1, L3MBTL4, MSGN1, QSER1, RXFP1, SLC44A1, SPAG6

Column: gb-2011-12-3-r21-S2.XLS-Table_S7C_JPT-RCL0_genes
Genes (12): ACTRT1, APPBP2, CENPW, CUX1, DST, EPS15, EXOC6B, IL1RAPL2, L3MBTL4, LDHB, PABPC4L, VPS37C

Column: gb-2011-12-3-r21-S2.XLS-Table_S8-Genes_overlapping_with_RCL0s
Genes (22): ACTRT1, ALMS1, BBX, BMP15, CENPW, CNTNAP2, CTTNBP2, CUX1, DOK5, DST, EPS15, EXOC6B, GANC, ID1, IL1RAPL2, L3MBTL4, LDHB, MSGN1, QSER1, RXFP1, SLC44A1, SPAG6
